Paper: PMC11789059
Gene lists read by software from the paper's tables and supplementary files (Rummagene). Names were converted to human gene symbols, whatever the organism studied; row order is not kept.

Column: v1.xml-Table_2-Gene_Symbol
Genes (19): MMP9 SLAMF6 GNG7 FCRL3 FCMR MS4A1 VSIG1 S1PR1 BIRC3 BTLA CCR7 SHISAL2A SLFN5 TCL1A CD79B GPR183 CD22 ALPL PARP15
